Paper: PMC10028808
Source: Rummagene, which extracts columns of genes from supplementary tables. Genes are given as human symbols even where the study used another organism, and not in the table's order.

Column: media-2.xlsx-Supplementary_table_1-Supplementary_Table_1_Differentially_expressed_genes_between_MDC1A_versus_healthy_controls
Caption: ≤ 0.05. Of these 452 genes, 450 (i.e., 258 downregulated and 192 upregulated genes (**Supplementary table 1**)
Genes (445): AARD, ABCA1, ABCA9, ABI3, ACTC1, ADA2, ADAM33, ADAMTS15, ADAMTSL3, ADD2, ADGRB3, ADH1B, ADHFE1, ADRA1D, ADRA2A, ADRA2C, AFF2, AKAP6, ALDH1A1, ALDH1A3, ALPL, AMPH, ANKRD1, ANO3, ANO4, AP1M2, APBA2, APBB1IP, APCDD1, APOE, AQP1, AR, ARHGAP6, ARMH4, ARRB1, ARRDC4, ATP1A2, ATP6V1G3, B3GALT2, B3GNT5, B4GALNT4, BCAM, BCL2L11, BDKRB2, BMP4, BMPR1B, C10orf105, C11orf87, C11orf96, C1QTNF7, C1R, C1S, C1orf226, C4B, CACNA1H, CACNG7, CADM3, CCDC85A, CCN4, CD36, CD7, CD79B, CDH10, CDH3, CDH8, CFD, CFI, CGNL1, CH25H, CHRDL1, CILP, CLEC2A, CLEC2B, CLMB, CLUL1, CMKLR1, CNGA3, CNKSR2, CNTNAP3B, COL15A1, COL21A1, COL26A1, COL27A1, COL6A6, COL8A1, COLGALT2, CORIN, COXFA4L2, CPE, CPNE8, CPZ, CRACD, CRLF1, CSGALNACT1, CYP24A1, CYP2D6, CYP2S1, DDX3Y, DENND2A, DKK2, DLX1, DMKN, DOK6, DSP, DTX4, DYNC1I1, DYSF, EDIL3, EDNRA, EGFL6, EGFLAM, EIF1AY, ELANE, ELFN2, ELN, EMILIN3, EN1, ENPP4, EPGN, EPHB1, EPHB6, EPS8L1, ERAP2, EREG, ERG, EVI2A, F2RL2, F8A2, F8A3, FABP3, FAM162B, FAT3, FBN2, FCHO1, FCRLA, FGFBP2, FGFR2, FGL2, FHAD1, FMO1, FOXD1, FOXF1, FOXF2, FRMPD3, FXYD1, GABBR2, GABRA5, GAD1, GAL, GALNT5, GBP5, GBX2, GDF7, GJD3, GLCCI1, GLDN, GLIPR1, GOLGA8A, GOLGA8B, GPC3, GPC4, GPRC5B, GREB1L, GREM2, GRHL1, GRIA1, GRIN3B, GSTM1, GUCY1A1, GUCY1B1, HAPLN1, HAS2, HGF, HHEX, HIF3A, HOMER2, HOXA13, HOXB13, HOXB3, HOXB4, HOXB5, HOXB6, HOXB7, HOXC10, HOXC11, HOXC8, HOXD3, HOXD4, HOXD8, HPSE2, HSPB7, HTR1B, HTR2B, ICAM1, ICAM5, ID4, IFI30, IGF1, IGF2, IGFBPL1, IL17RD, IL33, IL7R, INHBE, INSYN2B, ISL1, ISL2, ITGA10, ITGA11, ITGA8, ITGA9, ITGB2, KCNAB1, KCNAB3, KCNH5, KCNJ15, KCNJ6, KCNN2, KCTD4, KDM5D, KIAA1755, KIF26A, KLHL13, KRT18, KRT19, KRT8, KRTAP1-1, L1CAM, LAMA2, LAMA3, LAMA5, LAT, LCNL1, LHX9, LNX1, LRATD2, LTBP4, LXN, LYPD6B, LZTS1, MAB21L1, MAFB, MAMDC2, MAOA, MARCKSL1, MC4R, MCAM, MEDAG, MEIS1, MFAP3L, MGAT3, MICAL2, MITF, MKRN3, MME, MMP10, MMP11, MMP12, MMP3, MOV10L1, MSTN, MSX1, MYH1, MYH2, MYO15B, MYPN, NAP1L3, NBPF3, NDNF, NFE2L3, NKX2-6, NLGN4X, NLGN4Y, NOXA1, NPIPA1, NPIPB15, NPTX1, NRG1, NRN1, NTRK3, NTSR1, OBSCN, OGN, OMD, OSBPL10, OSBPL6, OSR1, OSR2, OTULINL, OXTR, PABPC1L, PADI2, PALM, PAX6, PAX9, PCDH1, PCSK1, PCSK2, PCSK6, PCSK9, PDE1C, PDE3B, PDE8B, PDPN, PDZD2, PHACTR3, PI16, PIK3C2B, PITX1, PKD1L2, PLCB4, PLEKHA6, PLEKHA7, PLEKHG1, PLK5, PLPP2, PLPPR4, PNMA2, PNMA8A, PNMA8B, PODXL, PPARG, PPP4R4, PRLR, PRPS1, PRRT2, PRSS3, PRXL2A, PSG1, PTGDS, PTGER1, PTGER3, PTGIS, PTPRB, PTPRN2, PTPRQ, RARRES1, RASD1, RASGRF2, RASL10B, RASL12, RFLNA, RGL3, RGPD2, RGS11, RGS2, RHOJ, RIMS1, RIPK4, RIPOR3, RNF144A, RNF144B, RNF182, ROR2, RPS4Y1, RSPO2, RUNX3, SAP25, SBSPON, SCG2, SCIN, SCN9A, SDK1, SEC14L5, SEC31B, SEMA4D, SEMA4G, SFRP2, SGCD, SHANK2, SHC3, SHISA9, SHOX, SIM1, SIRPB1, SLC10A6, SLC26A7, SLC2A12, SLC35F2, SLC38A11, SLC38A5, SLCO2A1, SLITRK1, SLITRK6, SMIM43, SMPDL3A, SOSTDC1, SPON2, ST6GAL1, ST6GALNAC5, ST8SIA1, ST8SIA2, STMN2, STON1-GTF2A1L, STON2, STRA6, STUM, STXBP2, STYK1, SYNDIG1, SYNGR3, SYNPO2L, SYTL5, TAFA5, TBC1D3D, TBX2, TBX4, TCF21, TCIM, TDRD9, TENM2, TENM3, TFAP2A, TFPI2, TGFA, TGFB2, THBD, THNSL2, TLCD4, TM6SF1, TMEM108, TMEM176B, TMEM178A, TMTC1, TNFRSF25, TNIP3, TNK1, TOR4A, TRHDE, TRIM17, TRPV2, TSPAN13, TSPAN18, TTC9, UBE2QL1, USP9Y, UTY, WNT16, WNT2, ZDHHC15, ZFY, ZIC1, ZIC4, ZNF385D, ZNF423

Column: media-2.xlsx-Supplementary_table_1-Unnamed_6
Caption: ≤ 0.05. Of these 452 genes, 450 (i.e., 258 downregulated and 192 upregulated genes (**Supplementary table 1**)
Genes (444): AARD, ABCA1, ABCA9, ABI3, ACTC1, ADA2, ADAM33, ADAMTS15, ADAMTSL3, ADD2, ADGRB3, ADH1B, ADHFE1, ADRA1D, ADRA2A, ADRA2C, AFF2, AKAP6, ALDH1A1, ALDH1A3, ALPL, AMPH, ANKRD1, ANO3, ANO4, AP1M2, APBA2, APBB1IP, APCDD1, APOE, AQP1, AR, ARHGAP6, ARMH4, ARRB1, ARRDC4, ATP1A2, ATP6V1G3, B3GALT2, B3GNT5, B4GALNT4, BCAM, BCL2L11, BDKRB2, BMP4, BMPR1B, C10orf105, C11orf87, C11orf96, C1QTNF7, C1R, C1S, C1orf226, C4B, CACNA1H, CACNG7, CADM3, CCDC85A, CCN4, CD36, CD7, CD79B, CDH10, CDH3, CDH8, CFD, CFI, CGNL1, CH25H, CHRDL1, CILP, CLEC2A, CLEC2B, CLMB, CLUL1, CMKLR1, CNGA3, CNKSR2, CNTNAP3B, COL15A1, COL21A1, COL26A1, COL27A1, COL6A6, COL8A1, COLGALT2, CORIN, COXFA4L2, CPE, CPNE8, CPZ, CRACD, CRLF1, CSGALNACT1, CYP24A1, CYP2D6, CYP2S1, DDX3Y, DENND2A, DKK2, DLX1, DMKN, DOK6, DSP, DTX4, DYNC1I1, DYSF, EDIL3, EDNRA, EGFL6, EGFLAM, EIF1AY, ELANE, ELFN2, ELN, EMILIN3, EN1, ENPP4, EPGN, EPHB1, EPHB6, EPS8L1, ERAP2, EREG, ERG, EVI2A, F2RL2, F8A2, F8A3, FABP3, FAM162B, FAT3, FBN2, FCHO1, FCRLA, FGFBP2, FGFR2, FGL2, FHAD1, FMO1, FOXD1, FOXF1, FOXF2, FRMPD3, FXYD1, GABBR2, GABRA5, GAD1, GAL, GALNT5, GBP5, GBX2, GDF7, GJD3, GLCCI1, GLDN, GLIPR1, GOLGA8A, GOLGA8B, GPC3, GPC4, GPRC5B, GREB1L, GREM2, GRHL1, GRIA1, GRIN3B, GSTM1, GUCY1A1, GUCY1B1, HAPLN1, HAS2, HGF, HHEX, HIF3A, HOMER2, HOXA13, HOXB13, HOXB3, HOXB4, HOXB5, HOXB6, HOXB7, HOXC10, HOXC11, HOXC8, HOXD3, HOXD4, HOXD8, HPSE2, HSPB7, HTR1B, HTR2B, ICAM1, ICAM5, ID4, IFI30, IGF1, IGF2, IGFBPL1, IL17RD, IL33, IL7R, INHBE, INSYN2B, ISL1, ISL2, ITGA10, ITGA11, ITGA8, ITGA9, ITGB2, KCNAB1, KCNAB3, KCNH5, KCNJ15, KCNJ6, KCNN2, KCTD4, KDM5D, KIAA1755, KIF26A, KLHL13, KRT18, KRT19, KRT8, KRTAP1-1, L1CAM, LAMA2, LAMA3, LAMA5, LAT, LCNL1, LHX9, LNX1, LRATD2, LTBP4, LXN, LYPD6B, LZTS1, MAB21L1, MAFB, MAMDC2, MAOA, MARCKSL1, MC4R, MCAM, MEDAG, MEIS1, MFAP3L, MGAT3, MICAL2, MITF, MKRN3, MME, MMP10, MMP11, MMP12, MMP3, MOV10L1, MSTN, MSX1, MYH1, MYH2, MYO15B, MYPN, NAP1L3, NBPF3, NDNF, NFE2L3, NKX2-6, NLGN4X, NLGN4Y, NOXA1, NPIPA1, NPIPB15, NPTX1, NRG1, NRN1, NTRK3, NTSR1, OBSCN, OGN, OMD, OSBPL10, OSBPL6, OSR1, OSR2, OTULINL, OXTR, PABPC1L, PADI2, PALM, PAX6, PAX9, PCDH1, PCSK1, PCSK2, PCSK6, PCSK9, PDE1C, PDE3B, PDE8B, PDPN, PDZD2, PHACTR3, PI16, PIK3C2B, PITX1, PKD1L2, PLCB4, PLEKHA6, PLEKHA7, PLEKHG1, PLK5, PLPP2, PLPPR4, PNMA2, PNMA8A, PNMA8B, PODXL, PPARG, PPP4R4, PRLR, PRPS1, PRRT2, PRSS3, PRXL2A, PSG1, PTGDS, PTGER1, PTGER3, PTGIS, PTPRB, PTPRN2, PTPRQ, RARRES1, RASD1, RASGRF2, RASL10B, RASL12, RGL3, RGPD2, RGS11, RGS2, RHOJ, RIMS1, RIPK4, RIPOR3, RNF144A, RNF144B, RNF182, ROR2, RPS4Y1, RSPO2, RUNX3, SAP25, SBSPON, SCG2, SCIN, SCN9A, SDK1, SEC14L5, SEC31B, SEMA4D, SEMA4G, SFRP2, SGCD, SHANK2, SHC3, SHISA9, SHOX, SIM1, SIRPB1, SLC10A6, SLC26A7, SLC2A12, SLC35F2, SLC38A11, SLC38A5, SLCO2A1, SLITRK1, SLITRK6, SMIM43, SMPDL3A, SOSTDC1, SPON2, ST6GAL1, ST6GALNAC5, ST8SIA1, ST8SIA2, STMN2, STON1-GTF2A1L, STON2, STRA6, STUM, STXBP2, STYK1, SYNDIG1, SYNGR3, SYNPO2L, SYTL5, TAFA5, TBC1D3D, TBX2, TBX4, TCF21, TCIM, TDRD9, TENM2, TENM3, TFAP2A, TFPI2, TGFA, TGFB2, THBD, THNSL2, TLCD4, TM6SF1, TMEM108, TMEM176B, TMEM178A, TMTC1, TNFRSF25, TNIP3, TNK1, TOR4A, TRHDE, TRIM17, TRPV2, TSPAN13, TSPAN18, TTC9, UBE2QL1, USP9Y, UTY, WNT16, WNT2, ZDHHC15, ZFY, ZIC1, ZIC4, ZNF385D, ZNF423

Column: media-2.xlsx-Supplementary_table_2-Supplementary_Table_2_Differentially_expressed_genes_between_between_MDC1A_treated_with_2XVP64-SadCas9-sgRNAs10_11_12_versus_MDC1A_untreated
Caption: ≤ 0.05. Of these 452 genes, 450 (i.e., 258 downregulated and 192 upregulated genes (**Supplementary table 1**)
Genes (508): ACAN, ACO1, ACTA2, ACTG1, ACTN2, ADAM19, ADAMTS5, ADCY8, ADGRD1, ADGRG1, ADH1B, ADM, ADM2, ADRA1D, ADRA2A, ADTRP, AFF3, AGRN, AJUBA, AKAP12, AKAP6, AKR1B1, AKR1C1, AKR1C2, ALDH1B1, ALPK2, AMDHD2, ANGPTL2, ANGPTL4, ANKFN1, ANKRD10, ANKRD13A, ANKRD33B, APOL1, APOL2, APOL3, AQP1, ARB2A, ARHGAP22, ARHGAP27, ARHGAP28, ARID5B, ASNS, ATP1B1, ATXN1, B2M, B3GALT2, B4GALT5, BAG2, BAIAP2L1, BATF2, BDKRB1, BHLHE40, BIVM-ERCC5, BMP2K, BOK, BST2, BTN3A1, BTN3A3, C10orf105, C11orf87, C1orf198, C3, CALD1, CAPN5, CBS, CCDC80, CCL26, CCL5, CCN2, CCN4, CD302, CD82, CDC42EP1, CDCP1, CDH11, CEACAM1, CEBPD, CEMIP, CEMIP2, CERK, CFB, CFH, CH25H, CHAC1, CHEK2, CHN1, CIMAP1B, CLDN4, CMPK2, CNIH3, CNN1, CNN2, CNNM1, CNTN6, COL12A1, COL13A1, COL17A1, COL1A1, COL5A1, COL5A3, COL8A1, COL8A2, COMP, COXFA4L3, CPT1B, CRISPLD2, CRLF2, CRYM, CTSK, CTSL, CTSS, CXCL1, CXCL8, CYP1B1, CYP24A1, DACT1, DAPK1, DDAH1, DDX60, DDX60L, DHRS3, DHX58, DIO2, DIPK1A, DKK2, DLC1, DMKN, DTX3L, DUSP4, DUSP6, DUSP8, E2F7, EFEMP1, EFNB2, EFR3B, EHBP1, EIF2AK2, ELN, ENPP1, EPSTI1, ERAP2, ESM1, ETV1, ETV7, F3, FAM167B, FARP1, FAT4, FBLIM1, FGF10, FGF9, FGFR2, FHL1, FLNB, FLNC, FNDC3A, FOSL1, FOXC1, FOXF1, FSTL1, FZD8, G0S2, GASK1B, GBP2, GBP4, GBP5, GCNT4, GDF6, GFRA1, GJD3, GOLGA8T, GPC1, GPC4, GPNMB, GRIP2, GSTA1, GYG2, HACD4, HELZ2, HERC5, HERC6, HES4, HK2, HLA-A, HLA-B, HLA-C, HLA-F, HMGA2, HMGCS1, HR, HRK, HS3ST2, HSPB6, HSPB8, HUNK, ID4, IDI1, IDO1, IFI27, IFI30, IFI35, IFI44, IFI44L, IFI6, IFIH1, IFIT1, IFIT2, IFIT3, IFIT5, IFITM1, IGFBP3, IGFBP5, IL15RA, IL4I1, INHBB, IRAG1, IRAK2, IRF1, IRF7, IRF9, ISG15, ISG20, ITGA10, ITGA11, ITGA2, ITGB3, ITPR3, ITSN1, JADE2, JDP2, KAT2A, KCNB1, KCND3, KCNQ5, KDR, KIT, KLF4, KLF5, LAMA1, LAP3, LBH, LGALS3BP, LIMCH1, LMCD1, LMOD1, LOXL3, LOXL4, LPP, LPXN, LRP8, LUM, LY6E, M1AP, MAFB, MAMLD1, MAP4K4, MAP7D3, MARCKS, MEST, MKX, MMP1, MMP3, MSMO1, MT1X, MT2A, MX1, MX2, MXRA5, MYD88, MYH1, MYH2, MYL9, MYLK, MYOC, NAALADL2, NATD1, NCF2, NCR3LG1, NEDD9, NET1, NEXN, NHLRC3, NLRC5, NMT2, NNMT, NOTCH3, NOTUM, NPC1, NPC2, NREP, NRROS, NT5DC2, NT5E, NTN4, NTSR1, NYAP1, OAF, OAS1, OAS2, OAS3, OASL, ODC1, OLFM2, OLR1, OXTR, P4HA3, PABPC4, PALLD, PARD3B, PARP10, PARP12, PARP14, PARP9, PATL2, PCK2, PDE1A, PDE1C, PDE5A, PDGFD, PENK, PFKFB3, PFKFB4, PGF, PHACTR3, PHGDH, PI3, PKP1, PKP4, PLA2G4A, PLAAT4, PLAU, PLCG2, PLEKHA4, PLEKHG2, PLSCR1, PLXNA2, PMAIP1, PNP, PODXL, POU2F2, PPM1K, PPP3CB, PRDM8, PRELP, PRICKLE1, PRICKLE2, PRKCA, PRRG4, PRSS12, PRSS35, PRUNE2, PSAT1, PSMB8, PSMB9, PSME2, PTGIS, PTPRS, PTX3, PXDN, PYCR1, RAB27B, RAB30, RAB4A, RABGAP1, RAET1G, RCAN2, RENBP, RFLNB, RFTN1, RFX8, RGS17, RHEBL1, RHOB, RHOBTB1, RIGI, RIPOR3, RND3, RNF144A, RNF144B, RNF149, RNF150, RNF41, ROBO2, ROBO4, RPS6KA2, RPS6KC1, RRAGD, RSAD2, RTP4, SAMD9, SAMD9L, SAMHD1, SCPEP1, SCRG1, SDC2, SEMA6B, SEPTIN11, SERAC1, SGCD, SH2D4A, SH2D5, SHFL, SHROOM3, SIPA1L2, SLC15A3, SLC16A6, SLC1A4, SLC1A5, SLC2A13, SLC31A2, SLC5A3, SLC6A15, SLC7A11, SLC7A5, SLCO4A1, SLCO5A1, SMIM29, SMOX, SNX18, SOD2, SP100, SP110, SPHK1, SPHKAP, SPON2, SPP1, SPRY2, SQOR, ST8SIA4, STAC, STAMBPL1, STARD4, STEAP4, STING1, STRIP2, SULF2, SUMF1, SVEP1, SWAP70, SYNPO2, TAC3, TAFA5, TAGLN, TAP1, TAP2, TBL1XR1, TCN2, TDRD7, TENM2, TGFB2, THBD, THBS1, THEMIS2, THY1, TIAM2, TLR3, TMEM132A, TMEM140, TMEM158, TMEM38B, TMEM51, TMT1A, TNFAIP3, TNFRSF10D, TNFRSF14, TNFRSF21, TNFRSF8, TNFSF10, TNFSF13B, TNFSF18, TOX, TPD52L1, TPM2, TRANK1, TREX1, TRIM14, TRIM21, TRIM22, TRIM47, TRIM69, TRPC6, TSPAN18, TSPAN2, TYMP, TYSND1, UBA7, UBE2L6, UBE4B, ULBP1, USP18, VAV3, VDR, VEGFC, VGLL3, VSIR, WHRN, WNT2, WNT5A, XAF1, XKR8, ZBTB32, ZC3HAV1, ZDHHC14, ZMAT3, ZNF469, ZNF536, ZNFX1

Column: media-2.xlsx-Supplementary_table_2-Unnamed_6
Caption: ≤ 0.05. Of these 452 genes, 450 (i.e., 258 downregulated and 192 upregulated genes (**Supplementary table 1**)
Genes (507): ACAN, ACO1, ACTA2, ACTG1, ACTN2, ADAM19, ADAMTS5, ADCY8, ADGRD1, ADGRG1, ADH1B, ADM, ADM2, ADRA1D, ADRA2A, ADTRP, AFF3, AGRN, AJUBA, AKAP12, AKAP6, AKR1B1, AKR1C1, AKR1C2, ALDH1B1, ALPK2, AMDHD2, ANGPTL2, ANGPTL4, ANKFN1, ANKRD10, ANKRD13A, ANKRD33B, APOL1, APOL2, APOL3, AQP1, ARB2A, ARHGAP22, ARHGAP27, ARHGAP28, ARID5B, ASNS, ATP1B1, ATXN1, B2M, B3GALT2, B4GALT5, BAG2, BAIAP2L1, BATF2, BDKRB1, BHLHE40, BIVM-ERCC5, BMP2K, BOK, BST2, BTN3A1, BTN3A3, C10orf105, C11orf87, C1orf198, C3, CALD1, CAPN5, CBS, CCDC80, CCL26, CCL5, CCN2, CCN4, CD302, CD82, CDC42EP1, CDCP1, CDH11, CEACAM1, CEBPD, CEMIP, CEMIP2, CERK, CFB, CFH, CH25H, CHAC1, CHEK2, CHN1, CIMAP1B, CLDN4, CMPK2, CNIH3, CNN1, CNN2, CNNM1, CNTN6, COL12A1, COL13A1, COL17A1, COL1A1, COL5A1, COL5A3, COL8A1, COL8A2, COMP, COXFA4L3, CPT1B, CRISPLD2, CRLF2, CRYM, CTSK, CTSL, CTSS, CXCL1, CXCL8, CYP1B1, CYP24A1, DACT1, DAPK1, DDAH1, DDX60, DDX60L, DHRS3, DHX58, DIO2, DIPK1A, DKK2, DLC1, DMKN, DTX3L, DUSP4, DUSP6, DUSP8, E2F7, EFEMP1, EFNB2, EFR3B, EHBP1, EIF2AK2, ELN, ENPP1, EPSTI1, ERAP2, ESM1, ETV1, ETV7, F3, FAM167B, FARP1, FAT4, FBLIM1, FGF10, FGF9, FGFR2, FHL1, FLNB, FLNC, FNDC3A, FOSL1, FOXC1, FOXF1, FSTL1, FZD8, G0S2, GASK1B, GBP2, GBP4, GBP5, GCNT4, GDF6, GFRA1, GJD3, GOLGA8T, GPC1, GPC4, GPNMB, GRIP2, GSTA1, GYG2, HACD4, HELZ2, HERC5, HERC6, HES4, HK2, HLA-A, HLA-B, HLA-C, HLA-F, HMGA2, HMGCS1, HR, HRK, HS3ST2, HSPB6, HSPB8, HUNK, ID4, IDI1, IDO1, IFI27, IFI30, IFI35, IFI44, IFI44L, IFI6, IFIH1, IFIT1, IFIT2, IFIT3, IFIT5, IFITM1, IGFBP3, IGFBP5, IL15RA, IL4I1, INHBB, IRAG1, IRAK2, IRF1, IRF7, IRF9, ISG15, ISG20, ITGA10, ITGA11, ITGA2, ITGB3, ITPR3, ITSN1, JADE2, JDP2, KAT2A, KCNB1, KCND3, KCNQ5, KDR, KIT, KLF4, KLF5, LAMA1, LAP3, LBH, LGALS3BP, LIMCH1, LMCD1, LMOD1, LOXL3, LOXL4, LPP, LPXN, LRP8, LUM, LY6E, M1AP, MAFB, MAMLD1, MAP4K4, MAP7D3, MARCKS, MEST, MKX, MMP1, MMP3, MSMO1, MT1X, MT2A, MX1, MX2, MXRA5, MYD88, MYH1, MYH2, MYL9, MYLK, MYOC, NAALADL2, NATD1, NCF2, NCR3LG1, NEDD9, NET1, NEXN, NHLRC3, NLRC5, NMT2, NNMT, NOTCH3, NOTUM, NPC1, NPC2, NREP, NRROS, NT5DC2, NT5E, NTN4, NTSR1, NYAP1, OAF, OAS1, OAS2, OAS3, OASL, ODC1, OLFM2, OLR1, OXTR, P4HA3, PABPC4, PALLD, PARD3B, PARP10, PARP12, PARP14, PARP9, PATL2, PCK2, PDE1A, PDE1C, PDE5A, PDGFD, PENK, PFKFB3, PFKFB4, PGF, PHACTR3, PHGDH, PI3, PKP1, PKP4, PLA2G4A, PLAAT4, PLAU, PLCG2, PLEKHA4, PLEKHG2, PLSCR1, PLXNA2, PMAIP1, PNP, PODXL, POU2F2, PPM1K, PPP3CB, PRDM8, PRELP, PRICKLE1, PRICKLE2, PRKCA, PRRG4, PRSS12, PRSS35, PRUNE2, PSAT1, PSMB8, PSMB9, PSME2, PTGIS, PTPRS, PTX3, PXDN, PYCR1, RAB27B, RAB30, RAB4A, RABGAP1, RAET1G, RCAN2, RENBP, RFLNB, RFTN1, RFX8, RGS17, RHEBL1, RHOB, RHOBTB1, RIGI, RIPOR3, RND3, RNF144A, RNF144B, RNF149, RNF150, RNF41, ROBO2, ROBO4, RPS6KA2, RPS6KC1, RRAGD, RSAD2, RTP4, SAMD9, SAMD9L, SAMHD1, SCPEP1, SCRG1, SDC2, SEMA6B, SEPTIN11, SERAC1, SGCD, SH2D4A, SH2D5, SHFL, SHROOM3, SIPA1L2, SLC15A3, SLC16A6, SLC1A4, SLC1A5, SLC2A13, SLC31A2, SLC5A3, SLC6A15, SLC7A11, SLC7A5, SLCO4A1, SLCO5A1, SMIM29, SMOX, SNX18, SP100, SP110, SPHK1, SPHKAP, SPON2, SPP1, SPRY2, SQOR, ST8SIA4, STAC, STAMBPL1, STARD4, STEAP4, STING1, STRIP2, SULF2, SUMF1, SVEP1, SWAP70, SYNPO2, TAC3, TAFA5, TAGLN, TAP1, TAP2, TBL1XR1, TCN2, TDRD7, TENM2, TGFB2, THBD, THBS1, THEMIS2, THY1, TIAM2, TLR3, TMEM132A, TMEM140, TMEM158, TMEM38B, TMEM51, TMT1A, TNFAIP3, TNFRSF10D, TNFRSF14, TNFRSF21, TNFRSF8, TNFSF10, TNFSF13B, TNFSF18, TOX, TPD52L1, TPM2, TRANK1, TREX1, TRIM14, TRIM21, TRIM22, TRIM47, TRIM69, TRPC6, TSPAN18, TSPAN2, TYMP, TYSND1, UBA7, UBE2L6, UBE4B, ULBP1, USP18, VAV3, VDR, VEGFC, VGLL3, VSIR, WHRN, WNT2, WNT5A, XAF1, XKR8, ZBTB32, ZC3HAV1, ZDHHC14, ZMAT3, ZNF469, ZNF536, ZNFX1

Column: media-2.xlsx-Supplementary_table_3-Supplementary_Table_3_Genes_involved_in_both_wound_healing_and_fibrosis_pathways_MDC1A_versus_healthy_controls
Caption: ≤ 0.05. Of these 452 genes, 450 (i.e., 258 downregulated and 192 upregulated genes (**Supplementary table 1**)
Genes (25): ACTC1, CCN4, COL15A1, COL21A1, COL26A1, COL27A1, COL6A6, COL8A1, EDNRA, FGFR2, IL33, LAMA2, LAMA3, LAMA5, MMP10, MMP11, MMP12, MMP3, PIK3C2B, RASD1, SHC3, TGFA, TGFB2, WNT16, WNT2

Column: media-2.xlsx-Supplementary_table_4-Supplementary_Table_4_Genes_involved_in_both_wound_healing_and_fibrosis_pathways_MDC1A_treated_with_2XVP64-SadCas9-sgRNAs10_11_12_versus_MDC1A_untreated
Caption: ≤ 0.05. Of these 452 genes, 450 (i.e., 258 downregulated and 192 upregulated genes (**Supplementary table 1**)
Genes (38): ACTA2, ACTG1, AJUBA, CCL5, CCN2, CCN4, COL12A1, COL13A1, COL17A1, COL1A1, COL5A1, COL5A3, COL8A1, COL8A2, CXCL8, EFNB2, FGF9, FGFR2, FZD8, ITGA2, LAMA1, MMP1, MMP3, NOTCH3, PDGFD, PGF, PLAU, PMAIP1, PRKCA, RPS6KA2, RPS6KC1, TGFB2, THBS1, TNFSF10, TNFSF13B, VEGFC, WNT2, WNT5A
